Paper: PMC5762365 (part 5 of 13)
Gene lists read by software from the paper's tables and supplementary files (Rummagene). Names were converted to human gene symbols, whatever the organism studied; row order is not kept.

Column: oncotarget-08-111866-s003.xlsx-hep_hepatobiliary-ID
Caption: (cancer over primary) which are involved in cancer and invasiveness and reverses these differences (**Supplementary Table 6**)
Genes (1668): AAMP, AASS, ABCA1, ABCA2, ABCC10, ABCC2, ABCC3, ABCC4, ABCC5, ABCC6, ABCD1, ABHD3, ABT1, ACAA1, ACAA2, ACAD9, ACADSB, ACADVL, ACO1, ACO2, ACOT7, ACOT8, ACP1, ACSL1, ACTB, ACTG1, ACTR10, ACTR1A, ACTR2, ACTR5, ACVR1B, ACYP2, ADAM17, ADAM19, ADAM9, ADARB1, ADD1, ADGRA3, ADH5, ADIPOR2, ADRA2C, AFDN, AFF1, AFF4, AGAP3, AGFG1, AGFG2, AGGF1, AGO2, AGO4, AGRN, AGT, AGTPBP1, AHCTF1, AHDC1, AHNAK, AIFM1, AIFM2, AIG1, AKAP13, AKAP8L, AKAP9, AKNA, AKR1B10, AKR1C1, ALCAM, ALDH4A1, ALDH9A1, ALG8, ALMS1, AMER1, AMT, ANAPC16, ANGEL1, ANKIB1, ANKRA2, ANKRD10, ANKRD12, ANKRD17, ANKRD27, ANLN, ANP32B, ANP32E, ANTXR2, ANXA2, ANXA3, ANXA9, AP1G1, AP1G2, AP1M2, AP3D1, AP3S1, AP4E1, APC, APEX1, APOE, APOL1, ARAP1, AREL1, ARFGAP1, ARFGEF2, ARGLU1, ARHGAP21, ARHGAP35, ARHGDIA, ARHGEF11, ARHGEF12, ARHGEF2, ARHGEF28, ARHGEF3, ARHGEF40, ARID1A, ARID2, ARID4B, ARID5B, ARIH1, ARK2N, ARL4D, ARL6IP1, ARMC5, ARNT, ARPC1A, ARPC5, ARSD, ARSL, ARVCF, ASAH1, ASAP2, ASAP3, ASF1B, ASH1L, ASPH, ASPM, ASPSCR1, ASRGL1, ASS1, ATAD2, ATAD3B, ATAD5, ATAT1, ATF2, ATF5, ATF6, ATG16L1, ATG2B, ATG9A, ATIC, ATM, ATN1, ATP11A, ATP11B, ATP2A2, ATP5ME, ATP5PF, ATP6V0A1, ATRN, ATRX, ATXN2, ATXN7L3B, AURKA, AURKB, AVL9, AXIN1, AXIN2, AXL, B2M, B3GLCT, B4GALT5, BAG5, BAX, BAZ1A, BAZ2A, BAZ2B, BBS10, BCAR1, BCAS3, BCL2L12, BCL9L, BCR, BCS1L, BDP1, BHLHE40, BICRAL, BIRC5, BLTP1, BLTP2, BLTP3A, BLZF1, BMAL2, BMI1, BMPR2, BNIP2, BPTF, BRD10, BRD7, BRMS1L, BRWD1, BRWD3, BSDC1, BSG, BTAF1, BTBD1, BTBD7, BTRC, BUB1B, C11orf68, C1S, C2CD5, C3, C5, CACFD1, CACTIN, CACYBP, CAD, CAMK2G, CAMSAP3, CAMTA1, CAP2, CASD1, CASKIN2, CASP2, CAST, CAVIN1, CBFA2T2, CBX3, CBX6, CBX8, CC2D1A, CCAR1, CCDC12, CCDC138, CCDC82, CCDC92, CCN1, CCNA2, CCNB1, CCNB1IP1, CCND3, CCNDBP1, CCNG1, CCNT1, CCNT2, CCT6A, CCT8, CDC20, CDC42BPA, CDC42BPB, CDC45, CDC73, CDCA3, CDH1, CDIN1, CDK2, CDK5, CDK5RAP1, CDKN1A, CDKN1B, CDKN3, CELSR2, CEMIP2, CENPA, CENPF, CENPV, CEP120, CEP164, CEP250, CEP350, CERT1, CES2, CFAP97, CFDP1, CHCHD10, CHD1L, CHD6, CHD7, CHDH, CHMP7, CHORDC1, CHTF18, CHTOP, CHUK, CIC, CIT, CKAP5, CKS1B, CLASP1, CLASP2, CLCC1, CLCN3, CLCN5, CLDN4, CLEC16A, CLIC1, CLINT1, CLK1, CLK3, CLMN, CLTC, CLU, CMTM6, CNDP2, CNNM2, CNOT1, CNOT4, CNOT9, COASY, COCH, COL16A1, COL18A1, COL1A1, COL9A2, COMT, COPG1, COPS5, COPS7A, COQ8A, COTL1, CPEB4, CPNE3, CREB3, CREB3L2, CRELD1, CRELD2, CRTC3, CRY1, CRYBG3, CSDE1, CSE1L, CSF1, CSGALNACT2, CSNK1E, CSNK1G1, CSNK2B, CTHRC1, CTNNA1, CTPS1, CTSA, CTSC, CTSD, CTTN, CUL5, CUL9, CUX1, CWF19L2, CYFIP2, DAAM1, DAG1, DALRD3, DAP3, DAPK1, DARS2, DAXX, DBI, DCAF8, DCBLD2, DCTN4, DCTPP1, DDX17, DDX27, DDX42, DECR1, DENND2B, DENND4C, DENND5B, DGCR6L, DHCR24, DHCR7, DHODH, DHRS7B, DICER1, DIDO1, DIP2A, DIP2B, DIS3, DIS3L2, DKC1, DLAT, DLG1, DLG5, DMD, DMKN, DMTN, DNAJA1, DNAJC10, DNAJC13, DNAJC15, DNAJC2, DNAJC4, DNM1L, DNMT3A, DNTTIP2, DOCK1, DOT1L, DPP4, DPP8, DPP9, DPY19L3, DPY19L4, DROSHA, DSN1, DST, DTNBP1, DTX3L, DTX4, DUSP11, DUSP3, DYNC1H1, DYNLL1, DYRK4, DZIP3, E2F1, ECI2, EEF1A1, EEF1E1, EEF2, EEF2K, EFCAB11, EFNB1, EFR3A, EGFR, EGLN1, EHBP1, EHBP1L1, EHMT2, EI24, EIF2AK2, EIF2AK4, EIF3A, EIF3E, EIF4B, EIF4G3, EIF5B, ELL2, EMC9, EML4, EMSY, ENAH, ENC1, ENDOD1, ENGASE, ENPP1, ENTPD6, EOGT, EPB41L1, EPHA2, EPHX2, EPRS1, EPS8L2, EPS8L3, ERAP1, ERAP2, ERBB2, ERBB3, ERBIN, ERRFI1, ESPN, ETV4, ETV5, EVPL, EXOC1, EXOC6B, EXOC8, EXOSC4, EXT2, EZH2, FAF1, FAH, FAM107B, FAM13B, FAM171A1, FAM193A, FAM20C, FAM217B, FARP1, FARP2, FARSA, FASN, FASTKD5, FAT1, FBXO2, FBXO21, FBXW7, FCGRT, FCHSD2, FER, FERRY3, FGFR1, FGFR4, FIG4, FKBP10, FKBP15, FKBP2, FLCN, FLNA, FLNB, FNBP4, FNDC3B, FNIP1, FNIP2, FOXJ2, FOXK1, FOXP1, FOXQ1, FOXRED1, FRAS1, FRYL, FSTL3, FXR1, FZR1, GALE, GAMT, GAPVD1, GARRE1, GARS1, GAS2L3, GATAD2B, GBA2, GBE1, GCC2, GCFC2, GCLC, GCN1, GDE1, GDI2, GET1, GET3, GFM1, GIGYF1, GIGYF2, GLTP, GLUD1, GLUD2, GNA13, GNAQ, GNAS, GNL3, GNPNAT1, GNPTAB, GOLGA3, GOLGA4, GOLGB1, GOLIM4, GOLPH3, GOLPH3L, GON4L, GORASP2, GOT1, GPAA1, GPAM, GPATCH4, GPKOW, GPRC5C, GPT2, GPX2, GRB10, GRB2, GRPEL1, GSK3B, GSR, GSTK1, GSTO1, GTF3C5, GTF3C6, GTSE1, H3-3B, H3-5, H6PD, HADHA, HAGH, HAUS8, HBS1L, HCFC1, HDAC7, HDHD2, HDLBP, HEATR5B, HECTD1, HECTD4, HEG1, HELZ, HES6, HEXB, HGS, HIF1A, HIPK3, HIRA, HIVEP1, HK2, HLA-C, HLA-E, HLTF, HMGA2, HMGB1, HMGCR, HMGCS1, HMGXB3, HNRNPA1, HNRNPA2B1, HNRNPAB, HNRNPK, HNRNPM, HNRNPUL1, HNRNPUL2, HOOK3, HPS3, HPS5, HS2ST1, HSP90AA1, HSP90AB1, HSPA5, HSPBP1, HSPD1, HSPG2, HTATSF1, HTRA2, HUWE1, IARS1, IARS2, ICAM1, ICE1, ICE2, ID3, IDE, IDH1, IDH2, IFITM3, IFNAR1, IFNGR1, IFRD1, IFT122, IFT52, IFT74, IFT81, IGF1R, IGF2, IGF2R, IGFBP2, IGHMBP2, IGSF8, IL6R, IL6ST, ILF2, ILKAP, IMPDH2, INF2, ING5, INPP4A, INPP5D, INPP5F, INSR, INTS1, INTS2, INTS6, IPO7, IPO8, IQGAP1, IQGAP2, IQGAP3, IRGQ, ITGB5, ITPR2, ITPR3, ITPRID2, IVD, IVNS1ABP, JAK1, JARID2, JDP2, JMJD1C, JMY, JUN, KANK1, KANSL2, KAT6A, KAT6B, KAT8, KATNIP, KBTBD7, KDM3B, KDM4B, KDM5C, KDM6B, KHDC4, KHNYN, KIAA0319L, KIAA1217, KIAA1671, KIDINS220, KIF15, KIF16B, KIF20B, KIF21A, KIF23, KIF3C, KIF4A, KIFC1, KLF10, KLF13, KLHDC2, KLHDC8B, KLHL36, KMT2A, KMT2C, KMT2D, KMT2E, KMT5A, KNL1, KNTC1, KPNA6, KPNB1, KRAS, KREMEN1, KRT10, KTN1, L3MBTL2, LAMA5, LAMB1, LAMC1, LAMTOR2, LARP1B, LARP4B, LARS1, LATS1, LATS2, LBR, LDHA, LETM1, LGALS3, LGR4, LHFPL2, LIPA, LMAN1, LMNA, LMNB2, LONP1, LPP, LRCH3, LRIG3, LRP1, LRP3, LRP5, LRP6, LRP8, LRPAP1, LRPPRC, LRRC1, LRRC42, LRRC47, LRRC59, LRRC61, LRRC8B, LRRC8D, LRRFIP1, LRSAM1, LSG1, LSM5, LYAR, LYPLA1, LYRM1, MACROH2A1, MAD1L1, MAGI1, MALT1, MAML1, MAN1A1, MAN2A1, MAOB, MAP1LC3B, MAP1S, MAP2K3, MAP2K7, MAP3K11, MAP4K3, MAP4K4, MAP7D1, MAPDA, MAPK12, MAPK6, MAPK8, MAPK8IP3, MAPRE1, MARCHF6, MARF1, MARK4, MARS1, MAST2, MAST3, MAT2A, MAVS, MBD2, MBD3, MBD5, MBD6, MBIP, MBP, MCCC2, MCM3, MCM3AP, MCM4, MCM6, MCM7, MCPH1, MCUR1, MDH1, MDM2, MDN1, MEAF6, MED13, MED13L, MED16, MED24, MEF2A, MEGF8, MEGF9, MERTK, MET, MEX3C, MFN2, MGAT1, MGAT5, MGME1, MGMT, MGRN1, MIA3, MICAL2, MICAL3, MIER1, MINK1, MISO1, MLH1, MLXIP, MLXIPL, MMAB, MMP14, MMUT, MON2, MORC2, MPHOSPH9, MPI, MPZL3, MRAS, MRFAP1, MRNIP, MRPL43, MRPL9, MRPS18A, MRPS28, MRPS35, MRTFA, MRTFB, MSH3, MSH6, MSI2, MT2A, MTA2, MTCL1, MTHFD1, MTHFD1L, MTMR3, MTNAP1, MTOR, MTR, MTSS2, MTX3, MVD, MYADM, MYBBP1A, MYC, MYCBP2, MYH10, MYO10, MYO1C, MYO1E, MYO5B, MYO5C, MYO6, MYRF, N4BP2L2, NAA15, NAA25, NAB1, NACA, NAGLU, NAP1L4, NARF, NASP, NAT10, NAV2, NBEAL2, NBN, NBR1, NCAPD3, NCAPG, NCBP1, NCEH1, NCKAP5L, NCLN, NCMAP, NCOA2, NCOA3, NCOA6, NCOA7, NCOR1, NCOR2, NCS1, NDRG1, NDRG2, NDST1, NDUFA10, NDUFB11, NEDD4, NEK6, NENF, NES, NF1, NFAT5, NFATC3, NFIX, NFKB1, NFKBIE, NFKBIL1, NFRKB, NHSL1, NHSL3, NIBAN2, NIPA1, NKD1, NLK, NME1, NOA1, NOL10, NOP16, NOP56, NOP58, NOTUM, NPAT, NPC1, NPLOC4, NPM1, NQO1, NR1D1, NR2F6, NRF1, NSD2, NSD3, NT5E, NUB1, NUCB2, NUFIP1, NUFIP2, NUMA1, NUP188, NUP205, NUP210, NUP37, NUP58, NUP85, NUP98, NXPE3, OCLN, OGA, OGDH, OGFOD3, OGT, ORAI3, ORC6, OS9, OSBPL11, OSBPL2, OSBPL8, OSGIN1, OSGIN2, OXR1, P4HB, PA2G4, PAAF1, PABPC1L, PACS2, PAICS, PALLD, PAM, PAN2, PAN3, PANK2, PANK3, PAPOLA, PARD3, PARP1, PARP10, PARP14, PATJ, PAXBP1, PBXIP1, PCCA, PCIF1, PCK2, PCSK6, PCYT2, PDCD11, PDHA1, PDIA4, PDS5A, PEAK1, PEX1, PEX16, PEX26, PEX5, PFAS, PFKFB2, PFKL, PFKP, PFN1, PGM1, PHC3, PHF20, PHF20L1, PHF3, PHF8, PHGDH, PHIP, PHLDA1, PHLDB1, PIAS3, PIAS4, PIBF1, PIDD1, PIEZO1, PIK3CA, PIK3CB, PIK3R1, PIKFYVE, PITPNB, PITPNM1, PITRM1, PKD2, PKM, PKN2, PKP4, PLCG1, PLD1, PLD3, PLEC, PLEKHA7, PLEKHG2, PLEKHO1, PLK1, PLK2, PLOD3, PLS1, PLXNA1, PLXNB1, PML, PMPCA, PMVK, PNISR, PNRC1, POC1B, POGK, POGZ, POLA1, POLDIP3, POLE3, POLE4, POLR1B, POLR2F, POLR2M, POLR3B, POLR3D, POP1, POR, POT1, PPA2, PPARA, PPFIBP1, PPID, PPIL1, PPM1G, PPM1H, PPOX, PPP1R15B, PPP1R21, PPP1R37, PPP1R9A, PPP2CA, PPP2R1A, PPP2R1B, PPRC1, PRC1, PRDM2, PRELID1, PREPL, PRKAB2, PRKAR1A, PRKD3, PRKDC, PROSER1, PRP4K, PRPF3, PRPF38B, PRPF6, PRPF8, PSAP, PSD4, PSEN1, PSKH1, PSMC2, PSMC5, PSMD11, PSMD12, PSMD14, PSMD2, PSMD4, PSME3, PSPH, PTAR1, PTER, PTGR3, PTOV1, PTP4A3, PTPN1, PTPN2, PTPN21, PTPRA, PTPRF, PTPRG, PTPRS, PTPRU, PTRH2, PTTG1, PUDP, PUF60, PYGL, QARS1, QRICH1, R3HDM1, RAB14, RAB23, RAB33B, RAB3GAP1, RAB3GAP2, RAB40B, RAB4A, RAB8B, RABGAP1L, RABGGTB, RAD21, RAD50, RAF1, RALA, RALGAPB, RALGPS2, RALY, RAN, RANBP2, RANBP6, RAP1GAP2, RAPGEF1, RAPGEF2, RARS2, RASA1, RASA2, RASAL2, RASSF1, RBAK, RBBP4, RBBP6, RBFA, RBL2, RBM10, RBM12B, RBM14, RBM22, RBM26, RBM33, RBPJ, RC3H2, RCBTB1, RCL1, RCOR1, RCOR3, RECQL, RECQL5, REEP2, RELA, RELCH, RER1, REST, RETSAT, RFC2, RFC3, RFK, RFX5, RGL2, RGMB, RGP1, RHBDD2, RHOBTB1, RHPN2, RIC8B, RICTOR, RIGI, RIOK2, RIOK3, RIPK1, RIPK2, RMDN1, RNF130, RNF167, RNF19A, RNF213, RNF5, RNF6, RNMT, RNPEP, RO60, ROCK1, ROCK2, RPAP1, RPE, RPGRIP1L, RPL13A, RPL37, RPN1, RPRD2, RPS24, RPS6KA3, RRBP1, RREB1, RRM1, RRM2, RSPRY1, RTCB, RTN4, RYBP, S100A4, SACK1D, SACK1G, SACK1H, SACS, SAFB, SAMD4A, SAMHD1, SAP130, SARAF, SARDH, SARS1, SAT2, SBNO1, SBNO2, SCAF11, SCAF8, SCD, SCP2, SCRN2, SDC4, SDHA, SEC23A, SEC24A, SEC31A, SECISBP2L, SEL1L, SELENOS, SEMA4B, SEMA7A, SEPHS2, SEPTIN10, SERPINA1, SERPINB9, SERPINE1, SERPINF1, SETD1A, SETD1B, SETD2, SETD5, SETDB1, SETX, SEZ6L2, SF3B2, SF3B4, SFXN2, SFXN4, SGK1, SGPL1, SGSM2, SH3BGRL3, SH3BP2, SH3KBP1, SHC1, SHOC2, SIK2, SIN3A, SIN3B, SIRT1, SIRT2, SKIC3, SKIL, SKP2, SLC12A9, SLC17A9, SLC1A4, SLC1A5, SLC25A12, SLC25A36, SLC25A42, SLC25A46, SLC26A1, SLC26A11, SLC29A1, SLC29A4, SLC2A1, SLC2A3, SLC30A1, SLC30A6, SLC33A2, SLC35A5, SLC35B2, SLC35C1, SLC36A1, SLC37A3, SLC38A2, SLC39A10, SLC39A4, SLC39A6, SLC40A1, SLC45A3, SLC48A1, SLC4A1AP, SLC4A7, SLC67A1, SLC6A6, SLC7A5, SLC9A8, SLK, SMAD4, SMAD5, SMARCA5, SMCR8, SMG5, SMG6, SMOX, SMURF2, SMYD2, SMYD4, SMYD5, SNAPC4, SNRK, SNRNP200, SNRNP48, SNX2, SNX27, SOBP, SOCS6, SORBS1, SORL1, SORT1, SOX4, SP1, SP100, SP3, SPAG1, SPAG9, SPARC, SPDL1, SPECC1L, SPHK2, SPIDR, SPIRE1, SPOPL, SPR, SPRING1, SPRY4, SPTBN1, SQLE, SQOR, SQSTM1, SRBD1, SRM, SRRM1, SRRM2, SRRT, SRSF5, ST3GAL1, ST6GALNAC4, STAG2, STAM, STAM2, STAT1, STAT2, STAT3, STAT5B, STIM2, STK11, STK11IP, STK17A, STK17B, STRADB, STXBP4, SUCO, SUGT1, SULF2, SULT1A2, SUMF2, SUN1, SUPT5H, SUPT6H, SUSD2, SUV39H2, SVIL, SYVN1, TAF1, TANC1, TASOR2, TBC1D13, TBC1D2B, TBC1D4, TBC1D8, TBC1D8B, TBL1X, TCAF1, TCEAL4, TCF12, TCF20, TCF3, TCF7L2, TCIRG1, TCTN3, TEAD4, TECPR2, TEDC2, TEP1, TET3, TEX2, TEX261, TFB1M, TFR2, TGFBI, TGFBR2, TGM2, THAP4, THBS1, THUMPD1, THYN1, TIAL1, TIMM17B, TIMM22, TIMM44, TIMP1, TIMP2, TIPARP, TJP1, TLK1, TM9SF4, TMEM127, TMEM128, TMEM131L, TMEM177, TMEM184C, TMEM185B, TMEM203, TMEM209, TMEM219, TMEM230, TMEM268, TMEM33, TMEM50B, TMEM62, TMEM63B, TMEM68, TMEM87B, TMEM98, TNFRSF21, TNRC6A, TNRC6B, TNS1, TNS2, TNS3, TNS4, TOE1, TOMM70, TONSL, TOP2A, TOP2B, TOPBP1, TOR1AIP1, TOR3A, TPCN1, TPI1, TPX2, TRAF3IP2, TRAK1, TRAPPC9, TRIB1, TRIM11, TRIM24, TRIM25, TRIM27, TRIM32, TRIM33, TRIP11, TRMT61A, TROAP, TRPM7, TRUB1, TSC2, TSFM, TSHZ1, TSLIG1, TSN, TSNAX, TSPYL2, TSPYL4, TSR2, TST, TTC1, TTC13, TTC17, TTC3, TTC38, TTI1, TTYH3, TUBB4B, TUBD1, TUBG2, TUBGCP2, TUBGCP6, TULP3, TUT7, TWF2, TXN, TXNL1, TXNRD1, TYMS, U2AF1, UACA, UBA2, UBAC1, UBASH3B, UBE2C, UBE2S, UBE2T, UBE2V2, UBE3B, UBE3C, UBN1, UBR2, UBR3, UBR4, UBXN2B, UBXN4, UBXN6, UCK1, UEVLD, UGP2, UMPS, UNC13D, UQCC1, UQCC6, URB2, USP20, USP24, USP28, USP31, USP33, USP36, USP47, USP48, USP54, USP9X, UTP20, UVRAG, VARS1, VAV2, VBP1, VCL, VCP, VCPIP1, VMP1, VPS13B, VPS13C, VPS16, VPS33A, VPS37B, VPS41, VPS4A, VPS54, VRK2, VSIG10L, WARS1, WASHC4, WDCP, WDFY1, WDFY3, WDR11, WDR12, WDR27, WDR33, WDR35, WDR5, WDR6, WEE1, WIPF2, WNK1, WNK2, WRAP53, WRAP73, WWC1, WWC3, WWP1, XPNPEP3, XRCC6, XRN1, XRN2, YARS1, YEATS2, YLPM1, YTHDF3, YWHAG, ZBED5, ZBTB17, ZBTB2, ZBTB26, ZBTB5, ZC3H11A, ZC3H12A, ZC3H13, ZC3H14, ZC3H7B, ZCCHC8, ZCCHC9, ZDHHC12, ZDHHC23, ZDHHC5, ZER1, ZFC3H1, ZFP36L2, ZFP91, ZFR, ZFYVE26, ZHX3, ZKSCAN5, ZKSCAN8, ZMIZ1, ZMYM1, ZMYM4, ZMYND8, ZNF106, ZNF148, ZNF160, ZNF277, ZNF281, ZNF282, ZNF292, ZNF335, ZNF37A, ZNF451, ZNF496, ZNF507, ZNF544, ZNF57, ZNF609, ZNF622, ZNF655, ZNF74, ZNF776, ZNF787, ZNF83, ZNFX1, ZRANB1

Column: oncotarget-08-111866-s003.xlsx-hep_hepatobiliary-Genes_in_dataset
Caption: (cancer over primary) which are involved in cancer and invasiveness and reverses these differences (**Supplementary Table 6**)
Genes (1661): AAMP, AASS, ABCA1, ABCA2, ABCC10, ABCC2, ABCC3, ABCC4, ABCC5, ABCC6, ABCD1, ABHD3, ABT1, ACAA1, ACAA2, ACAD9, ACADSB, ACADVL, ACO1, ACO2, ACOT7, ACOT8, ACP1, ACSL1, ACTB, ACTG1, ACTR10, ACTR1A, ACTR2, ACTR5, ACVR1B, ACYP2, ADAM17, ADAM19, ADAM9, ADARB1, ADD1, ADGRA3, ADH5, ADIPOR2, ADRA2C, AFDN, AFF1, AFF4, AGAP3, AGFG1, AGFG2, AGGF1, AGO2, AGO4, AGRN, AGT, AGTPBP1, AHCTF1, AHDC1, AHNAK, AIFM1, AIFM2, AIG1, AKAP13, AKAP8L, AKAP9, AKNA, AKR1B10, ALCAM, ALDH4A1, ALDH9A1, ALG8, ALMS1, AMER1, AMT, ANAPC16, ANGEL1, ANKIB1, ANKRA2, ANKRD10, ANKRD12, ANKRD17, ANKRD27, ANLN, ANP32B, ANP32E, ANTXR2, ANXA2, ANXA3, ANXA9, AP1G1, AP1G2, AP1M2, AP3D1, AP3S1, AP4E1, APC, APEX1, APOE, APOL1, ARAP1, AREL1, ARFGAP1, ARFGEF2, ARGLU1, ARHGAP21, ARHGAP35, ARHGDIA, ARHGEF11, ARHGEF12, ARHGEF2, ARHGEF28, ARHGEF3, ARHGEF40, ARID1A, ARID2, ARID4B, ARID5B, ARIH1, ARK2N, ARL4D, ARL6IP1, ARMC5, ARNT, ARPC1A, ARPC5, ARSD, ARSL, ARVCF, ASAH1, ASAP2, ASAP3, ASF1B, ASH1L, ASPH, ASPM, ASPSCR1, ASRGL1, ASS1, ATAD2, ATAD3B, ATAD5, ATAT1, ATF2, ATF5, ATF6, ATG16L1, ATG2B, ATG9A, ATIC, ATM, ATN1, ATP11A, ATP11B, ATP2A2, ATP5ME, ATP5PF, ATP6V0A1, ATRN, ATRX, ATXN2, ATXN7L3B, AURKA, AURKB, AVL9, AXIN1, AXIN2, AXL, B2M, B3GLCT, B4GALT5, BAG5, BAX, BAZ1A, BAZ2A, BAZ2B, BBS10, BCAR1, BCAS3, BCL2L12, BCL9L, BCR, BCS1L, BDP1, BHLHE40, BICRAL, BIRC5, BLTP1, BLTP2, BLTP3A, BLZF1, BMAL2, BMI1, BMPR2, BNIP2, BPTF, BRD10, BRD7, BRMS1L, BRWD1, BRWD3, BSDC1, BSG, BTAF1, BTBD1, BTBD7, BTRC, BUB1B, C11orf68, C1S, C2CD5, C3, C5, CACFD1, CACTIN, CACYBP, CAD, CAMK2G, CAMSAP3, CAMTA1, CAP2, CASD1, CASKIN2, CASP2, CAST, CAVIN1, CBFA2T2, CBX3, CBX6, CBX8, CC2D1A, CCAR1, CCDC12, CCDC138, CCDC82, CCDC92, CCN1, CCNA2, CCNB1, CCNB1IP1, CCND3, CCNDBP1, CCNG1, CCNT1, CCNT2, CCT6A, CCT8, CDC20, CDC42BPA, CDC42BPB, CDC45, CDC73, CDCA3, CDH1, CDIN1, CDK2, CDK5, CDK5RAP1, CDKN1A, CDKN1B, CDKN3, CELSR2, CEMIP2, CENPA, CENPF, CENPV, CEP120, CEP164, CEP250, CEP350, CERT1, CES2, CFAP97, CFDP1, CHCHD10, CHD1L, CHD6, CHD7, CHDH, CHMP7, CHORDC1, CHTF18, CHTOP, CHUK, CIC, CIT, CKAP5, CKS1B, CLASP1, CLASP2, CLCC1, CLCN3, CLCN5, CLDN4, CLEC16A, CLIC1, CLINT1, CLK1, CLK3, CLMN, CLTC, CLU, CMTM6, CNDP2, CNNM2, CNOT1, CNOT4, CNOT9, COASY, COCH, COL16A1, COL18A1, COL1A1, COL9A2, COMT, COPG1, COPS5, COPS7A, COQ8A, COTL1, CPEB4, CPNE3, CREB3, CREB3L2, CRELD1, CRELD2, CRTC3, CRY1, CRYBG3, CSDE1, CSE1L, CSF1, CSGALNACT2, CSNK1E, CSNK1G1, CSNK2B, CTHRC1, CTNNA1, CTPS1, CTSA, CTSC, CTSD, CTTN, CUL5, CUL9, CUX1, CWF19L2, CYFIP2, DAAM1, DAG1, DALRD3, DAP3, DAPK1, DARS2, DAXX, DBI, DCAF8, DCBLD2, DCTN4, DCTPP1, DDX17, DDX27, DDX42, DECR1, DENND2B, DENND4C, DENND5B, DGCR6L, DHCR24, DHCR7, DHODH, DHRS7B, DICER1, DIDO1, DIP2A, DIP2B, DIS3, DIS3L2, DKC1, DLAT, DLG1, DLG5, DMD, DMKN, DMTN, DNAJA1, DNAJC10, DNAJC13, DNAJC15, DNAJC2, DNAJC4, DNM1L, DNMT3A, DNTTIP2, DOCK1, DOT1L, DPP4, DPP8, DPP9, DPY19L3, DPY19L4, DROSHA, DSN1, DST, DTNBP1, DTX3L, DTX4, DUSP11, DUSP3, DYNC1H1, DYNLL1, DYRK4, DZIP3, E2F1, ECI2, EEF1A1, EEF1E1, EEF2, EEF2K, EFCAB11, EFNB1, EFR3A, EGFR, EGLN1, EHBP1, EHBP1L1, EHMT2, EI24, EIF2AK2, EIF2AK4, EIF3A, EIF3E, EIF4B, EIF4G3, EIF5B, ELL2, EMC9, EML4, EMSY, ENAH, ENC1, ENDOD1, ENGASE, ENPP1, ENTPD6, EOGT, EPB41L1, EPHA2, EPHX2, EPRS1, EPS8L2, EPS8L3, ERAP1, ERAP2, ERBB2, ERBB3, ERBIN, ERRFI1, ESPN, ETV4, ETV5, EVPL, EXOC1, EXOC6B, EXOC8, EXOSC4, EXT2, EZH2, FAF1, FAH, FAM107B, FAM13B, FAM171A1, FAM193A, FAM20C, FAM217B, FARP1, FARP2, FARSA, FASN, FASTKD5, FAT1, FBXO2, FBXO21, FBXW7, FCGRT, FCHSD2, FER, FERRY3, FGFR1, FGFR4, FIG4, FKBP10, FKBP15, FKBP2, FLCN, FLNA, FLNB, FNBP4, FNDC3B, FNIP1, FNIP2, FOXJ2, FOXK1, FOXP1, FOXQ1, FOXRED1, FRAS1, FRYL, FSTL3, FXR1, FZR1, GALE, GAMT, GAPVD1, GARRE1, GAS2L3, GATAD2B, GBA2, GBE1, GCC2, GCFC2, GCLC, GCN1, GDE1, GDI2, GET1, GET3, GFM1, GIGYF1, GIGYF2, GLTP, GLUD1, GLUD2, GNA13, GNAQ, GNAS, GNL3, GNPNAT1, GNPTAB, GOLGA3, GOLGA4, GOLGB1, GOLIM4, GOLPH3, GOLPH3L, GON4L, GORASP2, GOT1, GPAA1, GPAM, GPATCH4, GPKOW, GPRC5C, GPT2, GPX2, GRB10, GRB2, GRPEL1, GSK3B, GSR, GSTK1, GSTO1, GTF3C5, GTF3C6, GTSE1, H3-5, H6PD, HADHA, HAGH, HAUS8, HBS1L, HCFC1, HDAC7, HDHD2, HDLBP, HEATR5B, HECTD1, HECTD4, HEG1, HELZ, HES6, HEXB, HGS, HIF1A, HIPK3, HIRA, HIVEP1, HK2, HLA-C, HLA-E, HLTF, HMGA2, HMGB1, HMGCR, HMGCS1, HMGXB3, HNRNPA1, HNRNPA2B1, HNRNPAB, HNRNPK, HNRNPM, HNRNPUL1, HNRNPUL2, HOOK3, HPS3, HPS5, HS2ST1, HSP90AA1, HSP90AB1, HSPA5, HSPBP1, HSPD1, HSPG2, HTATSF1, HTRA2, HUWE1, IARS1, IARS2, ICAM1, ICE1, ICE2, ID3, IDE, IDH1, IDH2, IFITM3, IFNAR1, IFNGR1, IFRD1, IFT122, IFT52, IFT74, IFT81, IGF1R, IGF2, IGF2R, IGFBP2, IGHMBP2, IGSF8, IL6R, IL6ST, ILF2, ILKAP, IMPDH2, INF2, ING5, INPP4A, INPP5D, INPP5F, INSR, INTS1, INTS2, INTS6, IPO7, IPO8, IQGAP1, IQGAP2, IQGAP3, IRGQ, ITGB5, ITPR2, ITPR3, ITPRID2, IVD, IVNS1ABP, JAK1, JARID2, JDP2, JMJD1C, JMY, JUN, KANK1, KANSL2, KAT6A, KAT6B, KAT8, KATNIP, KBTBD7, KDM3B, KDM4B, KDM5C, KDM6B, KHDC4, KHNYN, KIAA0319L, KIAA1217, KIAA1671, KIDINS220, KIF15, KIF16B, KIF20B, KIF21A, KIF23, KIF3C, KIF4A, KIFC1, KLF10, KLF13, KLHDC2, KLHDC8B, KLHL36, KMT2A, KMT2C, KMT2D, KMT2E, KMT5A, KNL1, KNTC1, KPNA6, KPNB1, KRAS, KREMEN1, KRT10, KTN1, L3MBTL2, LAMA5, LAMB1, LAMC1, LAMTOR2, LARP1B, LARP4B, LARS1, LATS1, LATS2, LBR, LDHA, LETM1, LGALS3, LGR4, LHFPL2, LIPA, LMAN1, LMNA, LMNB2, LONP1, LPP, LRCH3, LRIG3, LRP1, LRP3, LRP5, LRP6, LRP8, LRPAP1, LRPPRC, LRRC1, LRRC42, LRRC47, LRRC59, LRRC61, LRRC8B, LRRC8D, LRRFIP1, LRSAM1, LSG1, LSM5, LYAR, LYPLA1, LYRM1, MACROH2A1, MAD1L1, MAGI1, MALT1, MAML1, MAN1A1, MAN2A1, MAOB, MAP1LC3B, MAP1S, MAP2K3, MAP2K7, MAP3K11, MAP4K3, MAP4K4, MAP7D1, MAPDA, MAPK12, MAPK6, MAPK8, MAPK8IP3, MAPRE1, MARCHF6, MARF1, MARK4, MAST2, MAST3, MAT2A, MAVS, MBD2, MBD3, MBD5, MBD6, MBIP, MBP, MCCC2, MCM3, MCM3AP, MCM4, MCM6, MCM7, MCPH1, MCUR1, MDH1, MDM2, MDN1, MEAF6, MED13, MED13L, MED16, MED24, MEF2A, MEGF8, MEGF9, MERTK, MET, MEX3C, MFN2, MGAT1, MGAT5, MGME1, MGMT, MGRN1, MIA3, MICAL2, MICAL3, MIER1, MINK1, MISO1, MLH1, MLXIP, MLXIPL, MMAB, MMP14, MMUT, MON2, MORC2, MPHOSPH9, MPI, MPZL3, MRAS, MRFAP1, MRNIP, MRPL43, MRPL9, MRPS18A, MRPS28, MRPS35, MRTFA, MRTFB, MSH3, MSH6, MSI2, MT2A, MTA2, MTCL1, MTHFD1, MTHFD1L, MTMR3, MTNAP1, MTOR, MTR, MTSS2, MTX3, MVD, MYADM, MYBBP1A, MYC, MYCBP2, MYH10, MYO10, MYO1C, MYO1E, MYO5B, MYO5C, MYO6, MYRF, N4BP2L2, NAA15, NAA25, NAB1, NACA, NAGLU, NAP1L4, NARF, NASP, NAT10, NAV2, NBEAL2, NBN, NBR1, NCAPD3, NCAPG, NCBP1, NCEH1, NCKAP5L, NCLN, NCMAP, NCOA2, NCOA3, NCOA6, NCOA7, NCOR1, NCOR2, NCS1, NDRG1, NDRG2, NDST1, NDUFA10, NDUFB11, NEDD4, NEK6, NENF, NES, NF1, NFAT5, NFATC3, NFIX, NFKB1, NFKBIE, NFKBIL1, NFRKB, NHSL1, NHSL3, NIBAN2, NIPA1, NKD1, NLK, NME1, NOA1, NOL10, NOP16, NOP56, NOP58, NOTUM, NPAT, NPC1, NPLOC4, NPM1, NQO1, NR1D1, NR2F6, NRF1, NSD2, NSD3, NT5E, NUB1, NUCB2, NUFIP1, NUFIP2, NUMA1, NUP188, NUP205, NUP210, NUP37, NUP58, NUP85, NUP98, NXPE3, OCLN, OGA, OGDH, OGFOD3, OGT, ORAI3, ORC6, OS9, OSBPL11, OSBPL2, OSBPL8, OSGIN1, OSGIN2, OXR1, P4HB, PA2G4, PAAF1, PABPC1L, PACS2, PAICS, PALLD, PAM, PAN2, PAN3, PANK2, PANK3, PAPOLA, PARD3, PARP1, PARP10, PARP14, PATJ, PAXBP1, PBXIP1, PCCA, PCIF1, PCK2, PCSK6, PCYT2, PDCD11, PDHA1, PDIA4, PDS5A, PEAK1, PEX1, PEX16, PEX26, PEX5, PFAS, PFKFB2, PFKL, PFKP, PFN1, PGM1, PHC3, PHF20, PHF20L1, PHF3, PHF8, PHGDH, PHIP, PHLDA1, PHLDB1, PIAS3, PIAS4, PIBF1, PIDD1, PIEZO1, PIK3CA, PIK3CB, PIK3R1, PIKFYVE, PITPNB, PITPNM1, PITRM1, PKD2, PKM, PKN2, PKP4, PLCG1, PLD1, PLD3, PLEC, PLEKHA7, PLEKHG2, PLEKHO1, PLK1, PLK2, PLOD3, PLS1, PLXNA1, PLXNB1, PML, PMPCA, PMVK, PNISR, PNRC1, POC1B, POGK, POGZ, POLA1, POLDIP3, POLE3, POLE4, POLR1B, POLR2F, POLR2M, POLR3B, POLR3D, POP1, POR, POT1, PPA2, PPARA, PPFIBP1, PPID, PPIL1, PPM1G, PPM1H, PPOX, PPP1R15B, PPP1R21, PPP1R37, PPP1R9A, PPP2CA, PPP2R1A, PPP2R1B, PPRC1, PRC1, PRDM2, PRELID1, PREPL, PRKAB2, PRKAR1A, PRKD3, PRKDC, PROSER1, PRP4K, PRPF3, PRPF38B, PRPF6, PRPF8, PSAP, PSD4, PSEN1, PSKH1, PSMC2, PSMC5, PSMD11, PSMD12, PSMD14, PSMD2, PSMD4, PSME3, PSPH, PTAR1, PTER, PTGR3, PTOV1, PTP4A3, PTPN1, PTPN2, PTPN21, PTPRA, PTPRF, PTPRG, PTPRS, PTPRU, PTRH2, PTTG1, PUDP, PUF60, PYGL, QRICH1, R3HDM1, RAB14, RAB23, RAB33B, RAB3GAP1, RAB3GAP2, RAB40B, RAB4A, RAB8B, RABGAP1L, RABGGTB, RAD21, RAD50, RAF1, RALA, RALGAPB, RALGPS2, RALY, RAN, RANBP2, RANBP6, RAP1GAP2, RAPGEF1, RAPGEF2, RARS2, RASA1, RASA2, RASAL2, RASSF1, RBAK, RBBP4, RBBP6, RBFA, RBL2, RBM10, RBM12B, RBM14, RBM22, RBM26, RBM33, RBPJ, RC3H2, RCBTB1, RCL1, RCOR1, RCOR3, RECQL, RECQL5, REEP2, RELA, RELCH, RER1, REST, RETSAT, RFC2, RFC3, RFK, RFX5, RGL2, RGMB, RGP1, RHBDD2, RHOBTB1, RHPN2, RIC8B, RICTOR, RIGI, RIOK2, RIOK3, RIPK1, RIPK2, RMDN1, RNF130, RNF167, RNF19A, RNF213, RNF5, RNF6, RNMT, RNPEP, RO60, ROCK1, ROCK2, RPAP1, RPE, RPGRIP1L, RPL13A, RPL37, RPN1, RPRD2, RPS24, RPS6KA3, RRBP1, RREB1, RRM1, RRM2, RSPRY1, RTCB, RTN4, RYBP, S100A4, SACK1D, SACK1G, SACK1H, SACS, SAFB, SAMD4A, SAMHD1, SAP130, SARAF, SARDH, SAT2, SBNO1, SBNO2, SCAF11, SCAF8, SCD, SCP2, SCRN2, SDC4, SDHA, SEC23A, SEC24A, SEC31A, SECISBP2L, SEL1L, SELENOS, SEMA4B, SEMA7A, SEPHS2, SEPTIN10, SERPINA1, SERPINB9, SERPINE1, SERPINF1, SETD1A, SETD1B, SETD2, SETD5, SETDB1, SETX, SEZ6L2, SF3B2, SF3B4, SFXN2, SFXN4, SGK1, SGPL1, SGSM2, SH3BGRL3, SH3BP2, SH3KBP1, SHC1, SHOC2, SIK2, SIN3A, SIN3B, SIRT1, SIRT2, SKIC3, SKIL, SKP2, SLC12A9, SLC17A9, SLC1A4, SLC1A5, SLC25A12, SLC25A36, SLC25A42, SLC25A46, SLC26A1, SLC26A11, SLC29A1, SLC29A4, SLC2A1, SLC2A3, SLC30A1, SLC30A6, SLC33A2, SLC35A5, SLC35B2, SLC35C1, SLC36A1, SLC37A3, SLC38A2, SLC39A10, SLC39A4, SLC39A6, SLC40A1, SLC45A3, SLC48A1, SLC4A1AP, SLC4A7, SLC67A1, SLC6A6, SLC7A5, SLC9A8, SLK, SMAD4, SMAD5, SMARCA5, SMCR8, SMG5, SMG6, SMOX, SMURF2, SMYD2, SMYD4, SMYD5, SNAPC4, SNRK, SNRNP200, SNRNP48, SNX2, SNX27, SOBP, SOCS6, SORBS1, SORL1, SORT1, SOX4, SP1, SP100, SP3, SPAG1, SPAG9, SPARC, SPDL1, SPECC1L, SPHK2, SPIDR, SPIRE1, SPOPL, SPR, SPRING1, SPRY4, SPTBN1, SQLE, SQOR, SQSTM1, SRBD1, SRM, SRRM1, SRRM2, SRRT, SRSF5, ST3GAL1, ST6GALNAC4, STAG2, STAM, STAM2, STAT1, STAT2, STAT3, STAT5B, STIM2, STK11, STK11IP, STK17A, STK17B, STRADB, STXBP4, SUCO, SUGT1, SULF2, SULT1A2, SUMF2, SUN1, SUPT5H, SUPT6H, SUSD2, SUV39H2, SVIL, SYVN1, TAF1, TANC1, TASOR2, TBC1D13, TBC1D2B, TBC1D4, TBC1D8, TBC1D8B, TBL1X, TCAF1, TCEAL4, TCF12, TCF20, TCF3, TCF7L2, TCIRG1, TCTN3, TEAD4, TECPR2, TEDC2, TEP1, TET3, TEX2, TEX261, TFB1M, TFR2, TGFBI, TGFBR2, TGM2, THAP4, THBS1, THUMPD1, THYN1, TIAL1, TIMM17B, TIMM22, TIMM44, TIMP1, TIMP2, TIPARP, TJP1, TLK1, TM9SF4, TMEM127, TMEM128, TMEM131L, TMEM177, TMEM184C, TMEM185B, TMEM203, TMEM209, TMEM219, TMEM230, TMEM268, TMEM33, TMEM50B, TMEM62, TMEM63B, TMEM68, TMEM87B, TMEM98, TNFRSF21, TNRC6A, TNRC6B, TNS1, TNS2, TNS3, TNS4, TOE1, TOMM70, TONSL, TOP2A, TOP2B, TOPBP1, TOR1AIP1, TOR3A, TPCN1, TPI1, TPX2, TRAF3IP2, TRAK1, TRAPPC9, TRIB1, TRIM11, TRIM24, TRIM25, TRIM27, TRIM32, TRIM33, TRIP11, TRMT61A, TROAP, TRPM7, TRUB1, TSC2, TSFM, TSHZ1, TSLIG1, TSN, TSNAX, TSPYL2, TSPYL4, TSR2, TST, TTC1, TTC13, TTC17, TTC3, TTC38, TTI1, TTYH3, TUBB4B, TUBD1, TUBG2, TUBGCP2, TUBGCP6, TULP3, TUT7, TWF2, TXN, TXNL1, TXNRD1, TYMS, UACA, UBA2, UBAC1, UBASH3B, UBE2C, UBE2S, UBE2T, UBE2V2, UBE3B, UBE3C, UBN1, UBR2, UBR3, UBR4, UBXN2B, UBXN4, UBXN6, UCK1, UEVLD, UGP2, UMPS, UNC13D, UQCC1, UQCC6, URB2, USP20, USP24, USP28, USP31, USP33, USP36, USP47, USP48, USP54, USP9X, UTP20, UVRAG, VARS1, VAV2, VBP1, VCL, VCP, VCPIP1, VMP1, VPS13B, VPS13C, VPS16, VPS33A, VPS37B, VPS41, VPS4A, VPS54, VRK2, VSIG10L, WARS1, WASHC4, WDCP, WDFY1, WDFY3, WDR11, WDR12, WDR27, WDR33, WDR35, WDR5, WDR6, WEE1, WIPF2, WNK1, WNK2, WRAP53, WRAP73, WWC1, WWC3, WWP1, XPNPEP3, XRCC6, XRN1, XRN2, YARS1, YEATS2, YLPM1, YTHDF3, YWHAG, ZBED5, ZBTB17, ZBTB2, ZBTB26, ZBTB5, ZC3H11A, ZC3H12A, ZC3H13, ZC3H14, ZC3H7B, ZCCHC8, ZCCHC9, ZDHHC12, ZDHHC23, ZDHHC5, ZER1, ZFC3H1, ZFP36L2, ZFP91, ZFR, ZFYVE26, ZHX3, ZKSCAN5, ZKSCAN8, ZMIZ1, ZMYM1, ZMYM4, ZMYND8, ZNF106, ZNF148, ZNF160, ZNF277, ZNF281, ZNF282, ZNF292, ZNF335, ZNF37A, ZNF451, ZNF496, ZNF507, ZNF544, ZNF57, ZNF609, ZNF622, ZNF655, ZNF74, ZNF776, ZNF787, ZNF83, ZNFX1, ZRANB1
